Paper: PMC9986671 (part 42 of 57)
Source: Rummagene, which extracts columns of genes from supplementary tables. Genes are given as human symbols even where the study used another organism, and not in the table's order.

Column: 41598_2023_30892_MOESM3_ESM.xlsx-GSE48350-Unnamed_510
Caption: infection (Fig. 1a and Supplementary 1). Pathway Analysis of upregulated genes showed AGE-RAGE and p5**3**  Supplementary Information 3
Genes (23): AIF1 BLZF1 CABP1 CEP152 DCUN1D5 DSE ELP2 ENOX2 FPGS HNRNPLL HRAS HSPH1 INTS7 KDM3A MAP2K4 METTL1 MORF4L2 PPP6C SAT1 SKIC8 TBPL1 TMEM127 ZFP36L2

Column: 41598_2023_30892_MOESM3_ESM.xlsx-GSE48350-Unnamed_511
Caption: infection (Fig. 1a and Supplementary 1). Pathway Analysis of upregulated genes showed AGE-RAGE and p5**3**  Supplementary Information 3
Genes (21): ABLIM1 ATF6B CSTF3 DHX29 GTF2H1 INPP5A LIG3 METTL13 METTL3 MYH10 NOL6 PMM1 POLR3A PTDSS1 RALGPS1 SMCHD1 SPG11 TASP1 THNSL1 USP7 ZFP36L1

Column: 41598_2023_30892_MOESM3_ESM.xlsx-GSE48350-Unnamed_512
Caption: infection (Fig. 1a and Supplementary 1). Pathway Analysis of upregulated genes showed AGE-RAGE and p5**3**  Supplementary Information 3
Genes (22): ATP6V1D ATP6V1H CHTF8 CSTF2 CUX1 DNAJB6 EDEM1 HSD11B1L KPNA4 MFAP1 PARP6 PPP1R12A PUS7 RCOR3 SACK1H SGCD SNRNP27 SUDS3 THOC6 TTC9C USP5 ZNF823

Column: 41598_2023_30892_MOESM3_ESM.xlsx-GSE48350-Unnamed_513
Caption: infection (Fig. 1a and Supplementary 1). Pathway Analysis of upregulated genes showed AGE-RAGE and p5**3**  Supplementary Information 3
Genes (24): ANAPC10 AP1AR ARMCX3 ASIC2 ATP6V1D BBIP1 DCPS DYRK1A ELP1 FYRD1 GTF2H3 HRH3 KPNA3 MEAF6 MTTP PDCD11 PDZD7 POLR2E POLR3C PSD2 RAD23A SCAI SNRPE TUG1

Column: 41598_2023_30892_MOESM3_ESM.xlsx-GSE48350-Unnamed_514
Caption: infection (Fig. 1a and Supplementary 1). Pathway Analysis of upregulated genes showed AGE-RAGE and p5**3**  Supplementary Information 3
Genes (25): ANAPC11 BPTF CDH24 COL1A1 ERICH1 IL21R IMMP2L KHNYN MAPK8IP3 MYH10 MYL12A OAZ1 POLR3D PSD3 RAD23B RANBP2 SCFD2 SMAD2 SREK1 THOC2 TOM1L2 TRPC4AP TUBB4B ZDHHC12 ZRANB3

Column: 41598_2023_30892_MOESM3_ESM.xlsx-GSE48350-Unnamed_515
Caption: infection (Fig. 1a and Supplementary 1). Pathway Analysis of upregulated genes showed AGE-RAGE and p5**3**  Supplementary Information 3
Genes (24): ATP5MK BLOC1S4 CBX5 CNGA3 CS DNAJA3 DPH2 HSPA9 ILF3 INSR LEMD3 LZTFL1 MPST MYL12B OAZ3 PDZD8 POLR2I RANBP9 REV3L SLC25A16 SNRPC TYW1 UBE2E3 WDR12

Column: 41598_2023_30892_MOESM3_ESM.xlsx-GSE48350-Unnamed_516
Caption: infection (Fig. 1a and Supplementary 1). Pathway Analysis of upregulated genes showed AGE-RAGE and p5**3**  Supplementary Information 3
Genes (25): ASXL2 BLOC1S6 CBX6 CPSF7 CSTF1 DNAJC14 HLA-E ILF2 KDM4A LRPPRC MARK1 NBR1 NOX5 PACRGL RAB31 SLC37A3 SNRPB SYNRG UBE2E1 UTP14A VTI1A ZDHHC13 ZNF639 ZNF740 ZNHIT1

Column: 41598_2023_30892_MOESM3_ESM.xlsx-GSE48350-Unnamed_517
Caption: infection (Fig. 1a and Supplementary 1). Pathway Analysis of upregulated genes showed AGE-RAGE and p5**3**  Supplementary Information 3
Genes (24): ARF3 BDP1 CBX4 CCDC112 CCDC88A CFLAR CHTF8 COQ7 CYP2J2 GSTCD HMGXB3 IPPK KAT6A LDHA MORF4L1 MZT1 PITHD1 PRKG1 PTCH1 TRIP10 UBALD1 VPS41 ZDHHC16 ZNF839

Column: 41598_2023_30892_MOESM3_ESM.xlsx-GSE48350-Unnamed_518
Caption: infection (Fig. 1a and Supplementary 1). Pathway Analysis of upregulated genes showed AGE-RAGE and p5**3**  Supplementary Information 3
Genes (22): ACBD6 ARF4 BBIP1 CBX3 DNAJC16 DNMT3A FKBP2 INTS14 KNOP1 MAPKAPK2 NUCLEOLIN OXR1 PDCD11 PGAP1 RAB18 RAB30 RAB3GAP2 RIC8B SCAF4 SIK3 SLC25A11 STARD3NL

Column: 41598_2023_30892_MOESM3_ESM.xlsx-GSE48350-Unnamed_519
Caption: infection (Fig. 1a and Supplementary 1). Pathway Analysis of upregulated genes showed AGE-RAGE and p5**3**  Supplementary Information 3
Genes (24): ACAD9 ADAT2 ARF4 CEP162 COQ4 CPSF3 CREBRF DIAPH3 EMG1 ERP29 GAR1 HSPBAP1 ILF3 KPNB1 MPHOSPH8 MPND P2RX7 PDCD10 PPP1R15A PTCH1 TLN1 UBR4 UXS1 VSTM2L

Column: 41598_2023_30892_MOESM3_ESM.xlsx-GSE48350-Unnamed_520
Caption: infection (Fig. 1a and Supplementary 1). Pathway Analysis of upregulated genes showed AGE-RAGE and p5**3**  Supplementary Information 3
Genes (24): ARAF CBX2 CD320 DLG1 DNAJC12 DRG2 DYNLRB1 HLA-DQA1 KAT6B KATNIP KCNAB2 KIAA1191 LRRC58 LRSAM1 MINK1 NFIC RNFT2 SNRPE TRIOBP VAPA ZDHHC24 ZMAT1 ZNF830 ZRANB2

Column: 41598_2023_30892_MOESM3_ESM.xlsx-GSE48350-Unnamed_521
Caption: infection (Fig. 1a and Supplementary 1). Pathway Analysis of upregulated genes showed AGE-RAGE and p5**3**  Supplementary Information 3
Genes (24): ACADSB ATR COMMD4 DMWD DNAJA3 EHMT1 FDFT1 HELZ KATNB1 LRP1B MAZ NOL6 PI4KA PQBP1 SLC35B4 SLC35E1 SPPL2A SREK1 STXBP3 TPR TRMT6 WIPI2 ZCCHC4 ZMAT3

Column: 41598_2023_30892_MOESM3_ESM.xlsx-GSE48350-Unnamed_522
Caption: infection (Fig. 1a and Supplementary 1). Pathway Analysis of upregulated genes showed AGE-RAGE and p5**3**  Supplementary Information 3
Genes (24): ADRA2A BPTF CCDC28B COPE CREBRF CSTF3 DYNLRB1 EEA1 EFNA1 FOXK2 FOXO1 GLOD4 HDAC10 IGHMBP2 KAT6A LAMTOR2 RBPJ SAE1 SANBR SMU1 SNRPC TOP2B UBR5 ZNF143

Column: 41598_2023_30892_MOESM3_ESM.xlsx-GSE48350-Unnamed_523
Caption: infection (Fig. 1a and Supplementary 1). Pathway Analysis of upregulated genes showed AGE-RAGE and p5**3**  Supplementary Information 3
Genes (24): ABCD4 ARHGAP32 BRWD1 C2CD5 CTH DCUN1D3 DOCK11 EMC7 FKBP5 GPSM2 HEXA KLHDC3 MCL1 PARK7 PARS2 PGRMC2 RETREG3 RPS27 SAV1 SLC25A28 TRMT13 TSN TUBA1C WDR59

Column: 41598_2023_30892_MOESM3_ESM.xlsx-GSE48350-Unnamed_524
Caption: infection (Fig. 1a and Supplementary 1). Pathway Analysis of upregulated genes showed AGE-RAGE and p5**3**  Supplementary Information 3
Genes (23): AAGAB ATXN1 BZW2 CWC22 DLG2 EVC GFM1 GLYR1 HOMER1 LRP10 LSM12 METTL9 MIEN1 MTTP NIPBL PI16 PNPT1 PQBP1 RNPS1 RPS14 SCAND1 SCYL3 USP31

Column: 41598_2023_30892_MOESM3_ESM.xlsx-GSE48350-Unnamed_525
Caption: infection (Fig. 1a and Supplementary 1). Pathway Analysis of upregulated genes showed AGE-RAGE and p5**3**  Supplementary Information 3
Genes (23): ATP5MC2 ATR BCL2L11 CBX5 CHTOP DBI DIAPH3 EEA1 EMC9 EVI2B FGFR4 FLAD1 GDI2 HEY2 HTATSF1 NOA1 PHIP PLK2 POGZ RETREG2 RPL10A TECPR2 ZNF623

Column: 41598_2023_30892_MOESM3_ESM.xlsx-GSE48350-Unnamed_526
Caption: infection (Fig. 1a and Supplementary 1). Pathway Analysis of upregulated genes showed AGE-RAGE and p5**3**  Supplementary Information 3
Genes (24): AHCTF1 ATP5MC1 ATXN7 AZI2 BMPR1A CRIPT CUL5 DNAJC6 DOCK5 EIF2B3 IPO7 LIAS LMLN PPP2R1A RBM4 SLC35B4 SPPL3 STAMBP TECPR1 TUBA1C TYSND1 UQCC1 ZFYVE27 ZNF622

Column: 41598_2023_30892_MOESM3_ESM.xlsx-GSE48350-Unnamed_527
Caption: infection (Fig. 1a and Supplementary 1). Pathway Analysis of upregulated genes showed AGE-RAGE and p5**3**  Supplementary Information 3
Genes (24): AKIRIN1 APPL1 CMTR1 CNNM2 CRH CUL3 DENR GBA2 GFM1 GINS1 IPO4 KDM5B PDCD11 PPP2R5E RHBDD1 RMDN3 SCAMP3 SNAPC5 SNRPF SOCS6 THRB TUBA1B UBE2G1 ZCCHC14

Column: 41598_2023_30892_MOESM3_ESM.xlsx-GSE48350-Unnamed_528
Caption: infection (Fig. 1a and Supplementary 1). Pathway Analysis of upregulated genes showed AGE-RAGE and p5**3**  Supplementary Information 3
Genes (24): ANKRD12 CITED2 CNNM3 CRLS1 EML4 EPM2AIP1 FAM216A GFM1 GOLGA2 GPSM2 IKBIP KDM6A NIPBL PDIA3 PRRC2C RBM3 SCFD2 SMARCD3 SREK1 TBC1D10A TRAPPC1 TSEN15 UBE2G2 ZNF664

Column: 41598_2023_30892_MOESM3_ESM.xlsx-GSE48350-Unnamed_529
Caption: infection (Fig. 1a and Supplementary 1). Pathway Analysis of upregulated genes showed AGE-RAGE and p5**3**  Supplementary Information 3
Genes (22): ALDH4A1 BRAF CCDC13 COG8 COQ4 CSTF1 CXCL1 EID2 EIPR1 FKBP3 FLCN GFM2 GYS1 JAGN1 MMAB NFYA RIPK2 RPS6KA2 SHISA5 SLC44A1 SOCS7 SPRED1

Column: 41598_2023_30892_MOESM3_ESM.xlsx-GSE48350-Unnamed_530
Caption: infection (Fig. 1a and Supplementary 1). Pathway Analysis of upregulated genes showed AGE-RAGE and p5**3**  Supplementary Information 3
Genes (23): BUD23 CMSS1 DBP EIF2S3 ELOVL5 FAF1 FOXJ3 GFM2 H2AZ2 IPPK KAT7 NFKB1 NFYB NSUN4 PAPOLA PRORP PSME3 SPRED1 TANGO6 TRAPPC5 TRNT1 TULP4 VPS26C

Column: 41598_2023_30892_MOESM3_ESM.xlsx-GSE48350-Unnamed_531
Caption: infection (Fig. 1a and Supplementary 1). Pathway Analysis of upregulated genes showed AGE-RAGE and p5**3**  Supplementary Information 3
Genes (25): ACTL6A AKIP1 ARRDC2 CAPRIN1 CCDC25 DBP JAKMIP1 NETO1 NFYC NSUN2 ORC4 PER3 PRRC2A RGCC RIPOR1 RSBN1 RSF1 SIX5 SLC25A37 SLC39A8 SRA1 TRAPPC6A TRAPPC9 ZMYM2 ZRANB3

Column: 41598_2023_30892_MOESM3_ESM.xlsx-GSE48350-Unnamed_532
Caption: infection (Fig. 1a and Supplementary 1). Pathway Analysis of upregulated genes showed AGE-RAGE and p5**3**  Supplementary Information 3
Genes (25): BTRC COPS3 EMP3 GBF1 GLT8D1 LRRTM1 ORC6 OXA1L PI4KA PRPF19 SIRT1 SLC25A32 SLC35E1 SLC61A1 STK24 TANGO2 TMEM198 TOPBP1 TRAPPC6B TTL TXNL4A UQCRC1 XK XPO1 ZNF805

Column: 41598_2023_30892_MOESM3_ESM.xlsx-GSE48350-Unnamed_533
Caption: infection (Fig. 1a and Supplementary 1). Pathway Analysis of upregulated genes showed AGE-RAGE and p5**3**  Supplementary Information 3
Genes (23): COPS5 ESYT2 FAHD2A H2BC21 HNRNPL KIFAP3 KYNU MEAF6 MRM1 NACC1 PRPF4 RHBDF1 SAE1 SEC61G SLC33A2 SLC35C1 SMU1 TMEM9 UBR4 VIPAS39 ZMYM3 ZNF565 ZNF655

Column: 41598_2023_30892_MOESM3_ESM.xlsx-GSE48350-Unnamed_534
Caption: infection (Fig. 1a and Supplementary 1). Pathway Analysis of upregulated genes showed AGE-RAGE and p5**3**  Supplementary Information 3
Genes (23): AUNIP C1QBP COG3 COPS8 DNAJB5 FH GUSB KDM5A LRIF1 MYNN NFE2L2 OGDH P4HB RNF44 RPS27 SEPHS2 SIRT2 SPCS3 STOML2 UBR3 UBR5 XPO1 ZMYM4

Column: 41598_2023_30892_MOESM3_ESM.xlsx-GSE48350-Unnamed_535
Caption: infection (Fig. 1a and Supplementary 1). Pathway Analysis of upregulated genes showed AGE-RAGE and p5**3**  Supplementary Information 3
Genes (24): CHMP1A CHMP1B GTF3A H2BC21 KDM6A MAP3K13 METTL3 MRPL17 PCF11 PDP2 POLR2B POMT2 PSAP PYCR3 REL RPS29 SH3GL3 SLC25A33 SPATS2 STAM2 STOML1 STYXL1 TNS3 UBR2

Column: 41598_2023_30892_MOESM3_ESM.xlsx-GSE48350-Unnamed_536
Caption: infection (Fig. 1a and Supplementary 1). Pathway Analysis of upregulated genes showed AGE-RAGE and p5**3**  Supplementary Information 3
Genes (25): ABCC4 AGFG2 ATP6V1A CCND2 CDK10 CHD1L COX4I1 DBI DLD DVL2 GUK1 HSD11B1L LSS MGAT5B MRPL14 NBR1 PDXP RECQL5 RNPS1 RSL24D1 SCYL1 SLC25A36 UBR1 UBXN8 XPO5

Column: 41598_2023_30892_MOESM3_ESM.xlsx-GSE48350-Unnamed_537
Caption: infection (Fig. 1a and Supplementary 1). Pathway Analysis of upregulated genes showed AGE-RAGE and p5**3**  Supplementary Information 3
Genes (25): ANTKMT ARAP1 ATP5MC2 CHMP1A COPG2 CPT1A FCHSD2 FH HNRNPC HRAS HSPBP1 LMNTD1 MAP3K12 MAPK9 MRPL12 NRARP PMS1 RPS19BP1 SPG21 TECPR2 THNSL1 WASF1 ZMYM5 ZNF789 ZNF837

Column: 41598_2023_30892_MOESM3_ESM.xlsx-GSE48350-Unnamed_538
Caption: infection (Fig. 1a and Supplementary 1). Pathway Analysis of upregulated genes showed AGE-RAGE and p5**3**  Supplementary Information 3
Genes (25): ACSL1 ANKIB1 ATP5PB BTG1 CACNG2 CAPZB CSF2RB EIF4A3 GABPA GIGYF2 HRAS MCM7 MIEF2 NUP42 OSBPL8 PDE4D RBL1 THOC5 TMED2 TOP2B TPR UBE2V2 UGP2 YBX3 ZW10

Column: 41598_2023_30892_MOESM3_ESM.xlsx-GSE48350-Unnamed_539
Caption: infection (Fig. 1a and Supplementary 1). Pathway Analysis of upregulated genes showed AGE-RAGE and p5**3**  Supplementary Information 3
Genes (23): CACNG5 DCK DDAH2 ELL MDH1 MPHOSPH8 MRPL10 MTHFD2L OGFOD3 PSENEN RABEPK RALGPS1 RECQL5 RTN3 SAP30L SLC11A1 STK4 SUMO1 TOR1A TRAPPC6A UBR5 WDR4 ZFAND2A

Column: 41598_2023_30892_MOESM3_ESM.xlsx-GSE48350-Unnamed_540
Caption: infection (Fig. 1a and Supplementary 1). Pathway Analysis of upregulated genes showed AGE-RAGE and p5**3**  Supplementary Information 3
Genes (22): ARRDC2 ATP5MC1 CCDC148 DNM1L DNM3 GCC2 GNA12 HRH1 KCNIP1 LATS2 MAP2K5 NDUFA11 OAZ2 PARP2 PHF20 PMS1 RXYLT1 SRA1 STAT1 THOC6 TLN1 UFSP2

Column: 41598_2023_30892_MOESM3_ESM.xlsx-GSE48350-Unnamed_541
Caption: infection (Fig. 1a and Supplementary 1). Pathway Analysis of upregulated genes showed AGE-RAGE and p5**3**  Supplementary Information 3
Genes (25): ACACA ATP5MK ATP6V0D1 COA3 DGCR2 DYNLT2B FBXL18 FIGNL1 ILF3 M6PR MDH1 MDH2 PARP2 PDE6D RABEP1 RBM3 ROGDI SLC35C1 TCF25 TGFBR3 TMEM9 TXNDC15 ZC3H6 ZER1 ZNF805

Column: 41598_2023_30892_MOESM3_ESM.xlsx-GSE48350-Unnamed_542
Caption: infection (Fig. 1a and Supplementary 1). Pathway Analysis of upregulated genes showed AGE-RAGE and p5**3**  Supplementary Information 3
Genes (24): AKIRIN2 ARHGDIG ATP6V1D BLZF1 CCDC137 CDIPT CHMP1B CLTC COG3 FLCN LBH MORF4L2 PALLD PARP4 PFDN2 PRMT1 PUSL1 RITA1 SELENOW SEMA4F STAT1 VPS37D YLPM1 ZDHHC3

Column: 41598_2023_30892_MOESM3_ESM.xlsx-GSE48350-Unnamed_543
Caption: infection (Fig. 1a and Supplementary 1). Pathway Analysis of upregulated genes showed AGE-RAGE and p5**3**  Supplementary Information 3
Genes (24): AP1G1 BTBD7 CDH13 FBXL15 HAGH HMGXB3 KDM4A KLHDC10 KLHL21 METTL3 NUCLEOLIN PPRC1 RBM4 SAMD4B SRP54 STAT3 STXBP2 TATDN2 THBS3 TMED2 TOP3A TXNDC17 VEZF1 ZDHHC13

Column: 41598_2023_30892_MOESM3_ESM.xlsx-GSE48350-Unnamed_544
Caption: infection (Fig. 1a and Supplementary 1). Pathway Analysis of upregulated genes showed AGE-RAGE and p5**3**  Supplementary Information 3
Genes (24): ABCA3 ADO ATP5MK BBS12 CHTOP CSTF2 DOCK2 FAM162A HMGA1 IDH3B KDM4B KLF3 LSM5 MAPK9 MRPS18A NHP2 NME1 PIP4P1 PSENEN SAMD4B SMAD2 SPRED1 ZBTB48 ZDHHC4

Column: 41598_2023_30892_MOESM3_ESM.xlsx-GSE48350-Unnamed_545
Caption: infection (Fig. 1a and Supplementary 1). Pathway Analysis of upregulated genes showed AGE-RAGE and p5**3**  Supplementary Information 3
Genes (24): ACBD5 ACSL3 CNOT4 DBP DOCK1 EIF2B3 ENOX1 FOXK1 GLI3 KLHL22 LYRM2 MRPL24 MTTP PGP PPHLN1 RPUSD3 RPUSD4 TRAPPC11 UGP2 VAC14 WDR6 ZER1 ZFTRAF1 ZNF721

Column: 41598_2023_30892_MOESM3_ESM.xlsx-GSE48350-Unnamed_546
Caption: infection (Fig. 1a and Supplementary 1). Pathway Analysis of upregulated genes showed AGE-RAGE and p5**3**  Supplementary Information 3
Genes (24): AKIRIN1 ANKHD1 CCNL2 CDK7 CYB561D2 EIF1 EIF2B1 HNRNPH3 INTS11 KDM3A LCA5 LEPROTL1 MCPH1 MLF2 MYL12A NFASC NME7 NTMT1 PARP2 PPM1E SIK3 SNRPE TRPV2 TTLL5

Column: 41598_2023_30892_MOESM3_ESM.xlsx-GSE48350-Unnamed_547
Caption: infection (Fig. 1a and Supplementary 1). Pathway Analysis of upregulated genes showed AGE-RAGE and p5**3**  Supplementary Information 3
Genes (24): ATF6B ATP5MK CCNL1 CCNT1 FAM220A HES4 INTS14 JPT1 LRFN4 LRP8 LYRM7 MPND MYL12B NFX1 PAPPA2 PHKB RAD51 RCL1 SLC33A2 SNRPF SUCLG1 TBCC TMEM38A ZNF764

Column: 41598_2023_30892_MOESM3_ESM.xlsx-GSE48350-Unnamed_548
Caption: infection (Fig. 1a and Supplementary 1). Pathway Analysis of upregulated genes showed AGE-RAGE and p5**3**  Supplementary Information 3
Genes (25): ARHGAP30 BCL6 CASP2 CCNT1 CDC50A COPS4 ENSA FMNL3 GLRB H2AC6 HNRNPH3 MRPL30 NFX1 POLDIP2 PPHLN1 PRIMPOL RBMS3 SCAF11 SCFD1 SLC66A1 SREK1 TLN1 TNPO2 UBE2D2 ZDHHC24

Column: 41598_2023_30892_MOESM3_ESM.xlsx-GSE48350-Unnamed_549
Caption: infection (Fig. 1a and Supplementary 1). Pathway Analysis of upregulated genes showed AGE-RAGE and p5**3**  Supplementary Information 3
Genes (23): AKAP5 ALDOA CBFA2T2 COPS3 CSE1L DLG4 DNAJA3 GNA13 LRP6 MAFG MIF PAXBP1 RAB7A RBM6 RRP12 SNRPC TAF4B UCK1 USP13 VIRMA ZFPM2 ZFTRAF1 ZNHIT1

Column: 41598_2023_30892_MOESM3_ESM.xlsx-GSE48350-Unnamed_550
Caption: infection (Fig. 1a and Supplementary 1). Pathway Analysis of upregulated genes showed AGE-RAGE and p5**3**  Supplementary Information 3
Genes (24): ATP5PB CDK2AP1 COPS6 ENTR1 FAM168B FKBP5 GCAT LSM14A MAN2B2 NCALD NFX1 NOL6 SZT2 TADA1 TDP1 TLL2 TNPO3 UBE2D1 UBE2D3 ZFPM1 ZNF3 ZNF367 ZNF629 ZNHIT3

Column: 41598_2023_30892_MOESM3_ESM.xlsx-GSE48350-Unnamed_551
Caption: infection (Fig. 1a and Supplementary 1). Pathway Analysis of upregulated genes showed AGE-RAGE and p5**3**  Supplementary Information 3
Genes (22): BLZF1 CBLN4 COPS5 DCK EMC3 ENTR1 ENY2 EZH1 GNA13 KDM4B LMO4 LRP10 PAAF1 RBPJ RNF181 SCFD2 TEAD1 THAP2 TMEM121B TYMP YWHAE ZNF3

Column: 41598_2023_30892_MOESM3_ESM.xlsx-GSE48350-Unnamed_552
Caption: infection (Fig. 1a and Supplementary 1). Pathway Analysis of upregulated genes showed AGE-RAGE and p5**3**  Supplementary Information 3
Genes (24): AP3D1 ARF4 B3GAT3 CBLN1 CHD9 COA6 COPS2 CSTF1 H2AC12 HIRA ITPR1 KIAA0513 LSS MTTP NFKBIE OSBP RBFA RNF185 STK11 THAP7 TP53INP1 TSEN54 UGP2 ZC3H10

Column: 41598_2023_30892_MOESM3_ESM.xlsx-GSE48350-Unnamed_553
Caption: infection (Fig. 1a and Supplementary 1). Pathway Analysis of upregulated genes showed AGE-RAGE and p5**3**  Supplementary Information 3
Genes (22): BET1 COQ10B EMC3 GMDS H2AC15 IQCK KDM5A KPNA6 LACTB MTR MYL12B PIGT PPP2CA RAB5A RFC5 STXBP5 TARS1 TBL1X USP28 ZNF623 ZNF689 ZNF777

Column: 41598_2023_30892_MOESM3_ESM.xlsx-GSE48350-Unnamed_554
Caption: infection (Fig. 1a and Supplementary 1). Pathway Analysis of upregulated genes showed AGE-RAGE and p5**3**  Supplementary Information 3
Genes (23): ACYP1 ATP6V0E2 DNPH1 EIF4G1 EMC4 ERBB4 GNL1 GNPDA1 INPP5F LRRC8A MCTP1 MRPL36 PHB1 PMPCA POLR1F PSMD6 RAB5A RFC3 RSL1D1 SLC35B4 TMEM184C TRAPPC6A ZNF689

Column: 41598_2023_30892_MOESM3_ESM.xlsx-GSE48350-Unnamed_555
Caption: infection (Fig. 1a and Supplementary 1). Pathway Analysis of upregulated genes showed AGE-RAGE and p5**3**  Supplementary Information 3
Genes (22): ALG11 BCL7A CDADC1 COPZ1 DOCK8 EMC3 IARS2 KPNA4 LCMT1 MCM7 METTL6 PIGV PRPF31 RETREG2 RPS6KC1 RXYLT1 SCFD2 SOX1 TMEM87B VPS26C XPNPEP3 ZRANB2

Column: 41598_2023_30892_MOESM3_ESM.xlsx-GSE48350-Unnamed_556
Caption: infection (Fig. 1a and Supplementary 1). Pathway Analysis of upregulated genes showed AGE-RAGE and p5**3**  Supplementary Information 3
Genes (23): EMC4 GPBP1L1 HAGH KPNA2 LRIG1 MCM8 MRPL32 NCOR2 NFYB PEX11B PLEKHG2 PPP4R1 RALGDS SCLY SLC25A42 SLC35E1 SNAPC5 TRIP13 TRMT44 TUG1 UBE2Q1 UFSP2 ZNF622

Column: 41598_2023_30892_MOESM3_ESM.xlsx-GSE48350-Unnamed_557
Caption: infection (Fig. 1a and Supplementary 1). Pathway Analysis of upregulated genes showed AGE-RAGE and p5**3**  Supplementary Information 3
Genes (21): ARL6IP6 ATP6V0A1 CHSY3 DBP EMC7 GBF1 HAUS2 KPNA2 LRRC8B LZTFL1 NACC1 NPTN PIGX PIK3R2 SAMD10 SYNRG THOP1 TOMM5 TUBB2A VPS33A ZC3H6

Column: 41598_2023_30892_MOESM3_ESM.xlsx-GSE48350-Unnamed_558
Caption: infection (Fig. 1a and Supplementary 1). Pathway Analysis of upregulated genes showed AGE-RAGE and p5**3**  Supplementary Information 3
Genes (23): ABT1 CFAP43 CNNM3 DNAJC2 FLOT1 GOLT1B HGS LMLN MAPK6 METTL9 MTF1 MTO1 OSGEP PDP2 PGAP6 RBKS RPS27 SLC25A44 SRPK2 TPR TUBA1B VPS33B WDR4

Column: 41598_2023_30892_MOESM3_ESM.xlsx-GSE48350-Unnamed_559
Caption: infection (Fig. 1a and Supplementary 1). Pathway Analysis of upregulated genes showed AGE-RAGE and p5**3**  Supplementary Information 3
Genes (21): AP1G1 ARRDC4 COMMD8 DTNB EXOC4 FAM161B GUSB KPNA3 MTX2 NAGPA NBR1 NOA1 PRP4K SASH1 SLC25A25 SLC31A1 TMEM8B UBR5 VAC14 YWHAH ZWILCH

Column: 41598_2023_30892_MOESM3_ESM.xlsx-GSE48350-Unnamed_560
Caption: infection (Fig. 1a and Supplementary 1). Pathway Analysis of upregulated genes showed AGE-RAGE and p5**3**  Supplementary Information 3
Genes (23): BCKDHA CCDC90B COLGALT1 COPG2 DSCC1 GBF1 H2BC5 IDH3B KDM3A MEF2A NKRF OPCML POLR1A PTBP1 RAB11A RBX1 RNPS1 SAFB2 SLC12A4 SLC25A46 SRRM4 SYNRG ZNF706

Column: 41598_2023_30892_MOESM3_ESM.xlsx-GSE48350-Unnamed_561
Caption: infection (Fig. 1a and Supplementary 1). Pathway Analysis of upregulated genes showed AGE-RAGE and p5**3**  Supplementary Information 3
Genes (22): ACAP2 AFG2B AIG1 ARHGEF10 FOXJ3 GPSM3 IDI1 IGBP1 IK KBTBD4 LIF LYPLA1 MPDU1 MPHOSPH8 PDXP POLR1C SF3B5 SP110 STARD3 TECPR1 WDR6 WDR7

Column: 41598_2023_30892_MOESM3_ESM.xlsx-GSE48350-Unnamed_562
Caption: infection (Fig. 1a and Supplementary 1). Pathway Analysis of upregulated genes showed AGE-RAGE and p5**3**  Supplementary Information 3
Genes (22): ANKRD28 EIF2B1 GABARAPL2 LANCL2 LARS1 MAPK1IP1L MBOAT2 MUC1 PGPEP1 RBM14 RBM14-RBM4 RBX1 RIPK2 RPAIN RPS19BP1 SF3B2 SLC35H1 SNAP91 SPCS1 TOMM5 TRAPPC12 USP25

Column: 41598_2023_30892_MOESM3_ESM.xlsx-GSE48350-Unnamed_563
Caption: infection (Fig. 1a and Supplementary 1). Pathway Analysis of upregulated genes showed AGE-RAGE and p5**3**  Supplementary Information 3
Genes (23): ACAP2 ACSL6 CDK5R2 CHTOP CSNK2A1 DET1 DHX36 FSCN1 H2AC6 KBTBD6 MCM4 NDUFA13 NSUN2 PPP2R3C PPP2R5C RBM15 SLC25A37 SLC37A3 TECPR2 WTAP ZMAT2 ZNF593 ZNF764

Column: 41598_2023_30892_MOESM3_ESM.xlsx-GSE48350-Unnamed_564
Caption: infection (Fig. 1a and Supplementary 1). Pathway Analysis of upregulated genes showed AGE-RAGE and p5**3**  Supplementary Information 3
Genes (21): ARAP1 C2CD5 CLDND1 COA7 EIF2B3 GFM1 H2AC12 HPCAL1 KLHDC10 KPNB1 MAPK1 NBR1 NDUFA12 NSRP1 PCBP2 PGAM1 RBM14-RBM4 RBM18 SNRK SPRY4 TNPO2

Column: 41598_2023_30892_MOESM3_ESM.xlsx-GSE48350-Unnamed_565
Caption: infection (Fig. 1a and Supplementary 1). Pathway Analysis of upregulated genes showed AGE-RAGE and p5**3**  Supplementary Information 3
Genes (21): ABHD14A CBX5 COA7 DENND10 DHX37 GFM2 H2AC15 MAPK6 MRPL49 MTUS2 NSMAF PDE10A PHLPP1 PPAN-P2RY11 PTPN9 RAB1A RBL2 SCAMP2 VIRMA ZNF678 ZWILCH

Column: 41598_2023_30892_MOESM3_ESM.xlsx-GSE48350-Unnamed_566
Caption: infection (Fig. 1a and Supplementary 1). Pathway Analysis of upregulated genes showed AGE-RAGE and p5**3**  Supplementary Information 3
Genes (23): CITED2 DOCK2 GALNT18 HES4 HLA-A KPNB1 LIG3 N4BP2 NONO NUFIP1 NUP42 PEX2 PLEKHG2 RITA1 RNASEH2C RUFY2 SIRT5 SLC25A33 SPPL2A SPTY2D1 TNPO3 XPNPEP1 ZFAND2A

Column: 41598_2023_30892_MOESM3_ESM.xlsx-GSE48350-Unnamed_567
Caption: infection (Fig. 1a and Supplementary 1). Pathway Analysis of upregulated genes showed AGE-RAGE and p5**3**  Supplementary Information 3
Genes (23): ARL3 C2CD2 COQ7 EIPR1 HSPA13 KCTD5 LSM7 MAPK8IP2 N4BP1 NDUFA10 PAXBP1 PEX1 PFKFB2 PHACTR4 PPP2R2B ROGDI SIRT6 SMAP1 SRA1 TATDN3 TBPL1 THOP1 ZFP91

Column: 41598_2023_30892_MOESM3_ESM.xlsx-GSE48350-Unnamed_568
Caption: infection (Fig. 1a and Supplementary 1). Pathway Analysis of upregulated genes showed AGE-RAGE and p5**3**  Supplementary Information 3
Genes (21): CCDC51 CERT1 COQ6 GPCPD1 IARS1 LZTFL1 MAPK8IP1 MAZ NIPA2 PEF1 PTPN2 RAB1B RGS12 SEC61G SH3KBP1 SNX5 SPPL2A TATDN1 TM9SF4 VAC14 ZNF292

Column: 41598_2023_30892_MOESM3_ESM.xlsx-GSE48350-Unnamed_569
Caption: infection (Fig. 1a and Supplementary 1). Pathway Analysis of upregulated genes showed AGE-RAGE and p5**3**  Supplementary Information 3
Genes (22): ARL1 ARL3 CHMP1B CWC22 DHX29 DYNLL1 EME2 HLA-E LIMD2 NUCKS1 PACRGL PDE7A RFC2 RSL24D1 SLC25A36 STOML1 TMEM97 TSN UBN2 UTP18 VPS4B ZNF276

Column: 41598_2023_30892_MOESM3_ESM.xlsx-GSE48350-Unnamed_570
Caption: infection (Fig. 1a and Supplementary 1). Pathway Analysis of upregulated genes showed AGE-RAGE and p5**3**  Supplementary Information 3
Genes (23): ARC ARPC4-TTLL3 ASPH BRD10 CCNJ CHCHD2 CHMP1A CWC22 DIAPH3 EIF4G1 FAM219B GORASP2 HCFC1R1 KRCC1 MAZ MRPL45 PAXBP1 PSMD9 RCOR3 RGS14 TTYH3 UBN1 ZMYM4

Column: 41598_2023_30892_MOESM3_ESM.xlsx-GSE48350-Unnamed_571
Caption: infection (Fig. 1a and Supplementary 1). Pathway Analysis of upregulated genes showed AGE-RAGE and p5**3**  Supplementary Information 3
Genes (20): ACAT2 BCL2L11 CHDH DYNLRB1 GUK1 HAUS2 HAUS8 HGS MAP3K20 MYNN POLR1B RCOR1 RETREG2 RPL18 SUMF2 TCERG1L TM2D1 TRAPPC12 UBXN8 ZNF771

Column: 41598_2023_30892_MOESM3_ESM.xlsx-GSE48350-Unnamed_572
Caption: infection (Fig. 1a and Supplementary 1). Pathway Analysis of upregulated genes showed AGE-RAGE and p5**3**  Supplementary Information 3
Genes (22): ATG101 BRWD1 CCDC122 CDHR2 DNAJC7 DNAJC8 FAM161B FAM222B FOXO1 GMPR2 H2AC6 KDELR1 KIF13B MCM7 MRPL14 PAIP2 POGZ POLR2B PSMD7 RRAGC TMED3 TRAPPC11

Column: 41598_2023_30892_MOESM3_ESM.xlsx-GSE48350-Unnamed_573
Caption: infection (Fig. 1a and Supplementary 1). Pathway Analysis of upregulated genes showed AGE-RAGE and p5**3**  Supplementary Information 3
Genes (22): ACAT1 BRF2 BRWD3 CETN2 CHCHD7 DNAJB9 H2BC5 INTS11 IRF7 LMO4 MCM8 MZT2A PDXP POLR1A PREP SLC30A10 TIA1 TIPE2 TMED2 ZFPM1 ZFYVE27 ZNF512

Column: 41598_2023_30892_MOESM3_ESM.xlsx-GSE48350-Unnamed_574
Caption: infection (Fig. 1a and Supplementary 1). Pathway Analysis of upregulated genes showed AGE-RAGE and p5**3**  Supplementary Information 3
Genes (21): BCL2L11 CCNC COPA COPE DR1 GABPA GPM6A GTF2A1 H2AC15 MRPL12 POLR1C PSMA3 RBM48 SUV39H1 TMEM38A TMEM80 TOB2 TRAPPC11 WDR3 YTHDF3 ZCCHC24

Column: 41598_2023_30892_MOESM3_ESM.xlsx-GSE48350-Unnamed_575
Caption: infection (Fig. 1a and Supplementary 1). Pathway Analysis of upregulated genes showed AGE-RAGE and p5**3**  Supplementary Information 3
Genes (21): ALOXE3 ATP1B3 CCDC124 GSTCD GTF2H3 H2AC6 HACL1 HDAC5 LRRCC1 MCM4 MVK PSMA4 PYCR3 SAP30L SCAMP3 SLC5A3 SPTBN4 SRD5A1 TMED9 TRAPPC13 ZDHHC2

Column: 41598_2023_30892_MOESM3_ESM.xlsx-GSE48350-Unnamed_576
Caption: infection (Fig. 1a and Supplementary 1). Pathway Analysis of upregulated genes showed AGE-RAGE and p5**3**  Supplementary Information 3
Genes (20): ATP5MC1 ATP6V0B AZI2 CCDC43 DEF8 ELP1 EML4 HPCA NAA20 OAZ1 POLR2L PSMA2 SOCS7 TEX264 TNFRSF10B TUFM TYW1 WBP2 WDR4 ZDHHC3

Column: 41598_2023_30892_MOESM3_ESM.xlsx-GSE48350-Unnamed_577
Caption: infection (Fig. 1a and Supplementary 1). Pathway Analysis of upregulated genes showed AGE-RAGE and p5**3**  Supplementary Information 3
Genes (22): AGBL5 CDC42EP4 DCUN1D4 DNAJC24 DNAJC8 EEF2 GFPT1 HS2ST1 KREMEN1 LMO4 MRM1 MYO6 PNKP PRKAR1B PRPF4 SLC12A7 SLC35A2 SLC7A11 STOM SZT2 TMED8 ZC3H6

Column: 41598_2023_30892_MOESM3_ESM.xlsx-GSE48350-Unnamed_578
Caption: infection (Fig. 1a and Supplementary 1). Pathway Analysis of upregulated genes showed AGE-RAGE and p5**3**  Supplementary Information 3
Genes (22): CRHR1 FMNL1 HACE1 KCTD2 KRR1 LIG4 NSRP1 PACRGL PARP4 PELI1 PSME3 PTBP1 RBBP4 RBM4 SEZ6L2 TFEB TGFBRAP1 TMPO TNFRSF10B TRMT6 TUBGCP5 WASL

Column: 41598_2023_30892_MOESM3_ESM.xlsx-GSE48350-Unnamed_579
Caption: infection (Fig. 1a and Supplementary 1). Pathway Analysis of upregulated genes showed AGE-RAGE and p5**3**  Supplementary Information 3
Genes (21): ABHD17C ACYP1 CCDC40 CDIP1 CPLX2 DBP DLD EXOC6B FBXL17 FOSB FOXN2 GP1BA LZTFL1 MDM2 METTL13 MSTO1 PIK3IP1 PRPF6 SEC63 TOP3A ZNHIT3

Column: 41598_2023_30892_MOESM3_ESM.xlsx-GSE48350-Unnamed_580
Caption: infection (Fig. 1a and Supplementary 1). Pathway Analysis of upregulated genes showed AGE-RAGE and p5**3**  Supplementary Information 3
Genes (20): ALG11 ALOX5AP CHMP4B EIF2B1 FBXL15 HMGCR IL17RA LETMD1 MDM4 NOP9 PPP2R5E RAB1A RSBN1 SCAF11 SCAP TFCP2 TMEM39A TMF1 ZDHHC12 ZNF507

Column: 41598_2023_30892_MOESM3_ESM.xlsx-GSE48350-Unnamed_581
Caption: infection (Fig. 1a and Supplementary 1). Pathway Analysis of upregulated genes showed AGE-RAGE and p5**3**  Supplementary Information 3
Genes (21): ACVR1B ASXL1 CHMP4A COX4I1 EMG1 LEPROT MDM2 MRPL28 NME1 PDIA6 RAB29 REV3L RGS10 SIX5 THAP2 TMEM70 TNPO2 TRPM3 TUFM ZDHHC13 ZNF335

Column: 41598_2023_30892_MOESM3_ESM.xlsx-GSE48350-Unnamed_582
Caption: infection (Fig. 1a and Supplementary 1). Pathway Analysis of upregulated genes showed AGE-RAGE and p5**3**  Supplementary Information 3
Genes (22): ANKRD13C ATP6V0A1 B3GNT2 CASKIN2 CASP2 COA7 DNAJB9 H2BC5 HDAC1 KCTD7 MRPL16 MRPL54 NAA25 NGRN PPHLN1 PPP1R3E PRPF4 RAB10 SNUPN SSBP1 ZNF653 ZNRD2

Column: 41598_2023_30892_MOESM3_ESM.xlsx-GSE48350-Unnamed_583
Caption: infection (Fig. 1a and Supplementary 1). Pathway Analysis of upregulated genes showed AGE-RAGE and p5**3**  Supplementary Information 3
Genes (21): ALDOA ATP6V1H ELMO2 FIS1 KDM6A MLLT11 MRPL17 MRPL3 NCOA2 PAAF1 POLR3A PRPF6 RAB1B RBBP6 TMEM69 TXNL4B ULK1 VHL ZCCHC8 ZDHHC16 ZNF652

Column: 41598_2023_30892_MOESM3_ESM.xlsx-GSE48350-Unnamed_584
Caption: infection (Fig. 1a and Supplementary 1). Pathway Analysis of upregulated genes showed AGE-RAGE and p5**3**  Supplementary Information 3
Genes (21): ADSL ATP6V1D CFAP20 COPS7A DMAC2L FNIP1 H2BC5 HGS IDI1 ITFG1 LCLAT1 MAPRE2 MFAP1 MLLT10 MRPL1 PDHB POMT2 PTPRN2 RBM6 STARD3NL TMEM65

Column: 41598_2023_30892_MOESM3_ESM.xlsx-GSE48350-Unnamed_585
Caption: infection (Fig. 1a and Supplementary 1). Pathway Analysis of upregulated genes showed AGE-RAGE and p5**3**  Supplementary Information 3
Genes (20): ACAD9 AIDA ARHGAP19 CELF6 DCAF11 DSE EIF5 ELAC2 H2AX HECTD2 HSPA9 MRPL15 PEX11B PMS1 POLR3D PRKN SDCCAG8 STAC TAF15 TUT7

Column: 41598_2023_30892_MOESM3_ESM.xlsx-GSE48350-Unnamed_586
Caption: infection (Fig. 1a and Supplementary 1). Pathway Analysis of upregulated genes showed AGE-RAGE and p5**3**  Supplementary Information 3
Genes (21): CDC14B COPA DCAF13 DNAJA3 DTX4 GSTCD H2AZ2 HAUS8 HSPH1 LAMB1 ME2 MINK1 NKTR NXT2 PDE2A PNPT1 PTTG1IP RAB7A UCK1 ZDHHC24 ZFP91

Column: 41598_2023_30892_MOESM3_ESM.xlsx-GSE48350-Unnamed_587
Caption: infection (Fig. 1a and Supplementary 1). Pathway Analysis of upregulated genes showed AGE-RAGE and p5**3**  Supplementary Information 3
Genes (21): ACVR2A COMMD6 DNAJC16 DNAJC27 DUSP28 ENTR1 GLOD4 HECTD4 LRRC27 MAEA MRPL4 MRPL9 NOP9 PPP2R5D PSMG3 PUSL1 RPS19BP1 SPAG9 TMCC3 UBE2J1 ZDHHC21

Column: 41598_2023_30892_MOESM3_ESM.xlsx-GSE48350-Unnamed_588
Caption: infection (Fig. 1a and Supplementary 1). Pathway Analysis of upregulated genes showed AGE-RAGE and p5**3**  Supplementary Information 3
Genes (19): AFG2B APMAP AVL9 AZIN1 BCL6B CCSER2 CTH DCK EMG1 GSTCD MRPL2 MRPS7 NOL6 PPARGC1B PTGER3 REXO2 SPG11 UBB ZNF747
